Paper: PMC12081741
Gene lists read by software from the paper's tables and supplementary files (Rummagene). Names were converted to human gene symbols, whatever the organism studied; row order is not kept.

Column: 41598_2025_921_MOESM1_ESM.docx-5-Nearst_Gene
Genes (52): ATXN1 ASAH1 ARHGAP10 NR3C1 PITX2 CAV1 CASQ2 KCNN2 KCNH2 SMAD7 IGF1R CAND2 RPL3L HAND2 LHX3 GYPC WNT8A TBX5 GMCL1 DGKB PPFIA4 SCN10A NAV2 SPATS2L SLC35F1 ZFHX3 IL6R ERBB4 SCMH1 LOC124903571 MYOCD REEP1 KCNN3 UST LRRC10 EPHA3 CFL2 CGA HSF2 DPF3 AKAP6 NACA KIF3C AOPEP FBXO32 KCND3 SYNE2 TUBA8 NKX2-5 LRIG1 HSPG2 CEP68

Column: 41598_2025_921_MOESM1_ESM.docx-6-Nearst_Gene
Genes (18): CAV1 PKP2 SCN10A SOX5 SYNPO2L PITX2 GJA1 KCNN3 ZFHX3 AOPEP KCNJ5 CEP68 PRRX1 TBX5 HCN4 CGNL1 SH3PXD2A NEURL1
